Source: Rummagene, which extracts columns of genes from supplementary tables. Genes are given as human symbols even where the study used another organism, and not in the table's order.

Genes (58): GYS2, SNAP23, ABCC3, LDHB, SLC30A1, KYNU, RRAS, KRT4, CD24, TIMM17A, DCDC2, ATP1B1, RAD23A, LMAN1, ASNS, SCAP, EEF2, ITPK1, PSMB5, DDR2, SYNCRIP, UBB, CSE1L, ATOX1, PRMT1, FETUB, SMAD3, SLC12A7, AKR1C1, CUL5, BDKRB2, SLC23A1, RPL29, VCAN, ISG15, PRKCSH, YBX1, PHB2, ST8SIA1, GLRX, TRIM21, IKBKG, CREB3L3, RPL18A, GSR, AKR1C3, RPSA, PCDH17, TRAM1, SLC22A5, ERRFI1, WNT7A, RPS10, GFAP, INSIG1, AKR1B1, S100A10, ALDH3A1
Column: molecules-15-02886.nxml--RESISTANCE_GENES
Caption: two potential binding sites, and seven genes have one potential binding site for c-Myc (**Table 2**)  Binding sequences of the transcription factor c-Myc upstream of genes identified by microarray mRNA expression profiling (+, 5’-3’ strand; -, 3’-5’ strand)SLC30A1GFAPBDKRB2AKR1C3SNAP23KYNUAKR1C1ITPK1GYS2KRT4CD24SMAD3CREB3L3SLC12A7SLC22A5FETUBTRAM1WNT7ADCDC2ERRFI1ABCC3IKBKGS100A10GSRST8SIA1CUL5SCAPAKR1B1ATP1B1VCANTRIM21GLRXSLC23A1RPL29PSMB5ASNSLDHBRAD23AINSIG1PABPCP5ATOX1PRKCSHISG15_EEF2PCDH17TIMM17ARRASSYNCRIPRPS10UBBRPSAPRMT1LMAN1YBX1

Genes (52): FETUB, SLC22A5, EEF2, VCAN, UBB, GSR, IKBKG, YBX1, PSMB5, RAD23A, CUL5, LMAN1, TRAM1, ASNS, SNAP23, SMAD3, AKR1C1, AKR1C3, DCDC2, RPL29, RPSA, ATOX1, ERRFI1, SYNCRIP, TRIM21, PRKCSH, GLRX, KYNU, SCAP, GFAP, ST8SIA1, INSIG1, PCDH17, ABCC3, LDHB, ATP1B1, RRAS, CD24, TIMM17A, AKR1B1, S100A10, SLC23A1, RPS10, KRT4, SLC12A7, SLC30A1, CREB3L3, PRMT1, ITPK1, BDKRB2, GYS2, WNT7A
Column: molecules-15-02886.nxml--Gene

Paper: PMC6257326
